Paper: PMC7313740
Source: Rummagene, which extracts columns of genes from supplementary tables. Genes are given as human symbols even where the study used another organism, and not in the table's order.

Column: pgen.1008792.s010.xlsx-Sheet1-Unnamed_1
Caption: 17q12, as well as 20 fly homologs of human genes associated with neurodevelopmental disorders (**S2 Data**)  Drosophila homologs of human CNV and neurodevelopmental genes, as determined using DIOPT v.7.1.Grey shading indicates human CNV genes that were not assessed in this study.(XLSX)  Click here for additional data file
Genes (150): GJA8 NRROS EIF4H GTF2I PDZD9 BAZ1B MYH11 PIGX ABCC1 SHANK3 PAGR1 TM4SF19 CDIPT SPNS1 ASPM TUFM FAN1 KCTD13 HIRIP3 SEZ6L2 SLC25A19 TBX6 CDR2 BCL7B SPN NFATC2IP HNF1B PTEN CHD1L CTNNB1 PCYT1A PRRT2 DUSP14 TMEM219 UQCRC2 RNF168 CEP135 NCBP2 FKBP6 CYFIP1 SCN1A MCPH1 CLIP2 MARF1 DYNLT2B ZDHHC19 GGNBP2 TAOK2 TADA2A TBL2 NCF1 MLXIPL CPAP AATF MOSMO UBXN7 INO80E MAZ CEP19 TRIM50 LAT FIMP1 MRM1 MELTF NRXN1 SENP5 MVP C17orf78 ABHD11 KIF22 ACP6 LIMK1 METTL27 TUBGCP5 BCL9 UBE3A TMEM270 STX1A NIPA2 NSUN5 RABEP2 PRKAB2 TFRC LAT2 DHRS11 ATP2A1 ALDOA FMO5 ASPHD1 C16orf54 ATXN2L CADPS2 ACACA SMCO1 GTF2IRD1 SLC6A1 DLG1 PAK2 TLCD3B FBXO45 BMERB1 DDX52 PIGW MYO19 VPS37D NIPA1 OTUD7A CORO1A GJA5 EPHB1 CHD8 GDPD3 SYNRG NDE1 ELN CLDN4 TUBGCP6 POLR3E VWA3A MAPK3 SLC51A MTMR10 CD19 RFC2 SGF29 PPP4C ZNHIT3 CHRNA7 BUD23 TRPM1 GTF2IRD2 LGR5 PIGZ EEF2K TBX1 WDR53 DOC2A KIF11 QPRT DNAJC30 ABCC6 FZD9 KLF13 SH2B1 YPEL3 SUCLG2 CEP20 LHX1 BDH1 CLDN3

Column: pgen.1008792.s018.xlsx-Sheet1-Unnamed_1; pgen.1008792.s011.xlsx-Adult_wing_phenotypes_Female-Unnamed_2
Caption: and KK lines. We tested a total of 136 lines in our data analysis (**S10 Data**)  List of Drosophila stocks used for experiments, including VDRC stock numbers and genotypes.(XLSX)  Click here for additional data file
Genes (79): TBX6 CPAP BCL9 SGF29 CORO1A DUSP14 FKBP6 POLR3E TUBGCP5 BCL7B SH2B1 CADPS2 SCN1A NSUN5 SLC51A PIGX ZDHHC19 MOSMO FMO5 SLC25A19 PPP4C CLIP2 DLG1 KCTD13 CDIPT PAK2 SHANK3 UBE3A NCBP2 NIPA2 ABHD11 CYFIP1 PCYT1A ASPM SLC6A1 MTMR10 NDE1 CHD8 CEP135 TRPM1 DNAJC30 ATXN2L DDX52 MELTF TUFM MCPH1 ZNHIT3 PTEN TADA2A TUBGCP6 SUCLG2 CTNNB1 TBX1 DHRS11 MARF1 DOC2A STX1A EPHB1 ALDOA SPNS1 KIF11 MAPK3 NRXN1 TLCD3B UQCRC2 AATF FBXO45 PIGW LGR5 LHX1 PAGR1 ACACA CDR2 BDH1 ABCC6 LIMK1 PIGZ CHRNA7 YPEL3

Column: pgen.1008792.s017.xlsx-Brain_network_connectivity-Unnamed_0
Caption: 267 genes from the Wnt, Notch, and Hedgehog pathways as a proxy for connectivity (**S9 Data**)  Tissue-specific network connectivity for candidate CNV genes and signaling pathway genes.This file lists the shortest path lengths between nine candidate CNV genes and 265 genes within Wnt, Hedgehog, and Notch signaling pathways for heart, kidney, and brain-specific gene interaction networks, along with the connector genes that are within the shortest paths. Enriched Gene Ontology (GO) Biological Process, Cellular Component, and Molecular Function terms for sets of connector genes for each signaling pathway in each tissue-specific network are also provided.(XLSX)  Click here for additional data file
Genes (9): ATXN2L NCBP2 PPP4C KIF11 POLR3E DLG1 AATF NDE1 MELTF

Column: pgen.1008792.s017.xlsx-Brain_network_connectivity-Unnamed_2; pgen.1008792.s017.xlsx-Heart_network_connectivity-Pathway_gene; pgen.1008792.s017.xlsx-Kidney_network_connectivity-Pathway_gene
Genes (243): RHOA WNT7B DAAM2 ADAM17 TLE3 ARRB2 NCSTN WNT5B DVL1 HES1 BAMBI DKK4 LGR4 WNT11 GRK3 SUFU RSPO3 WNT8B APC PSEN1 JAG1 CSNK2A2 CSNK1G3 NOTCH1 BTRC FZD3 MAPK8 CSNK1G2 DLL1 GLI3 HEYL APH1B LRP2 GPR161 MAML1 ARRB1 TLE1 CIRSR WNT9A EVC2 KAT2A SOX17 PRICKLE1 GPC4 PRKCB FOSL1 PRKACG WNT9B CBY1 DLL3 DVL2 WNT5A FZD1 FZD8 SFRP4 DKK1 PRICKLE4 RUVBL1 FZD10 PORCN CDON RFNG CAMK2B WNT8A DTX3 GRK2 CCN4 NOTCH3 MAPK10 TP53 TCF7 RSPO1 FZD2 TBL1X WNT2B NOTCH4 CSNK1E DTX1 NOTUM DHH FRAT1 GSK3B PSEN2 PSENEN MOSMO CXXC4 GLI1 WNT10A INVS MFNG CAMK2D WNT6 CSNK1A1 CTNND2 WNT10B NUMBL DKK2 RBPJ WNT3A ROCK2 EP300 HEY2 LEF1 SMO SFRP5 NUMB JAG2 CTBP2 MGRN1 RAC2 NKD1 ATXN1 WNT2 VANGL2 NCOR2 ROR1 APC2 HES5 LGR6 CTBP1 PPP3CB MAP3K7 LRP6 MAML3 PTCH2 FZD9 KIF7 AXIN1 PRKACA HHIP ZNRF3 RAC3 PPP3CA CTNNB1 CTNNBIP1 SIAH1 WNT4 MAML2 RNF43 PPP3CC TCF7L1 SMAD4 RSPO2 SKP1 PRICKLE3 SERPINF1 SMURF2 WNT7A RSPO4 MYC PLCB4 DAAM1 LRP5 PRKACB KIF3A FZD7 HDAC1 PPP3R1 MMP7 MEGF8 GAS1 WNT1 PRKCA VANGL1 DTX2 WNT3 PRICKLE2 GLI2 CCND2 NOTCH2 GPC5 WNT16 SPOPL WIF1 PPP3R2 PPARD SNW1 MAPK9 DLL4 ATXN1L CSNK2A1 KAT2B CAMK2A CER1 NFATC3 NFATC1 PLCB3 RYK CSNK1D DVL3 CCND1 SFRP2 PRKCG DTX3L IHH RBPJL HDAC2 CSNK1A1L RBX1 SENP2 APH1A BCL2 NFATC4 SFRP1 SPOP TBL1XR1 TLE2 AXIN2 CSNK2B LFNG SOST PTCRA CCND3 BOC CHD8 NFATC2 CACYBP RAC1 TLE4 PLCB1 CUL1 SMURF1 ROR2 TCF7L2 HEY1 EVC NLK LGR5 CSNK1G1 PLCB2 FZD6 FRAT2 NKD2 CSNK2A3 CAMK2G DTX4 FZD5 JUN FBXW11 SHH CREBBP PTCH1 FZD4

Column: pgen.1008792.s017.xlsx-Brain_network_connectivity-Unnamed_5
Genes (298): TCF3 MKI67 RBM10 GFPT1 ADAM10 RSBN1 SRSF10 CCNF GNAI3 CTPS1 SMC4 RUNX1 KARS1 CCT7 HNRNPU ANK3 DHX9 RAC1 GNB2 BAG6 UBE2D2 HRH3 PRMT5 RNASEH2A DICER1 TRIP13 PSMA1 YES1 TROAP HLTF CSNK2A1 CEP57 PAPOLA BRD4 UBN1 TOMM20 UBR2 CEBPB MAP3K7 HGS UBE2M TRIM2 RNPS1 MRPL3 SFSWAP ZC3H11A EMP3 RB1CC1 MCM5 PRKDC HAP1 ECPAS CDC25C ITGB4 TMX1 USP1 FLAD1 CSE1L POLE2 HDAC2 SMARCC1 HMGB3 ADRM1 SRP19 NCOA3 PPP4R1 HNRNPR MSH2 NUCLEOLIN RET RUVBL2 MCM7 CD151 MEF2D DDX23 PLSCR1 EIF3J GNB1 JAK3 DDX1 CEP350 EWSR1 PDCD5 HNRNPAB WBP11 NUP98 EIF3B NUDC DRD2 MAP4K5 UTP6 RUNX2 CNOT1 HRAS PRMT1 CASK RAB21 CEBPG PAX8 PFDN2 MINK1 PSMD3 PPP1CA LSM14A HSPA4 XPOT DEK AMD1 TRIO PPP1R2 FZD7 PRPF40A TACC3 DKC1 RYK MAD2L1 KDM5C PA2G4 PPP2R1A TRIOBP XRCC5 POU2F1 P4HB GTF2H1 USP34 ATP6V0B ACTL6A UBR5 KDM5B CHEK1 UBE2G1 IPO5 PTPRK MAPRE1 CBX1 NUP85 KLC1 KDM2A ILF3 ARFGAP1 SMARCA5 ZDHHC17 CHD8 CNBP GTSE1 OTUB1 ESRRA PUF60 CSNK1G2 G3BP1 DNAJB6 AP2S1 PIK3CA ATIC SRSF1 AIMP1 UBE2N MBNL2 CANX FLII ATR FEN1 SUGP2 MTERF3 ARL1 KMT2A UBE2V2 MRPS18B CUL4B NOL11 ZMYND11 NCKIPSD RANBP9 CAMSAP2 SRSF2 NUP62 ATF2 OGT SMARCA4 SMAD4 BRCA1 UBE2D3 ENAH SNRPF UPF1 RRS1 CDK13 CCT3 CREB1 RBM39 ARHGAP5 ACP1 CTCF PARP1 BZW1 TOPBP1 ATP2B4 RANBP2 SSRP1 THRA RARB CCT6A KPNB1 CLIC1 TRIM27 NCK1 TMPO DAZAP2 NOTCH1 PTBP1 NAB1 SF3B1 SERPINH1 RAN GMEB2 PNN CCT2 PSMD14 RMI1 HMGN4 SYNCRIP YWHAZ SMARCD1 AZIN1 RO60 PAXIP1 NOLC1 PSMC6 TGFB2 ZMYM4 CBFB NRP2 CHD4 DNAJC10 BTRC CCNA2 GNAQ PSME3 PFN1 SNRPD3 PAICS RANBP1 CCT5 SART3 DNM1L PLK1 DHX15 PRKD2 CIB1 KIF2C ATXN1 GNL3 TTC3 PTPN11 EPHB4 PWP1 CDK1 LAMP1 RELA RAD23A MCM10 PRIM1 MTUS1 TCOF1 BCAP31 DAD1 XPO1 AURKA EDA CDC27 ZNF146 ARF5 CBX3 BRWD1 SPAG9 BIRC5 BCCIP VARS1 PPP6C NPTXR PRR11 BCS1L WDR77 YTHDF3 BUB3 GRK2 CSNK2B EIF3A BOP1 CYBA PSMB3 RB1 ABCE1 NSD2 SS18 ZNF207 IL6ST ATP6V0D1

Column: pgen.1008792.s017.xlsx-Brain_network_connectivity-Unnamed_6
Genes (426): CDH11 PABPN1 SLC2A1 CLPTM1 PPP1R13L ARHGDIA P4HB ILF3 NOL9 TFAP2A TRIO EWSR1 RPA1 ATN1 DDX11 THRA ZMYM4 SOD1 APPBP2 FLNA HSPG2 SLC17A7 GOLGA2 CCNB1 CEP126 LAMA4 ARHGAP5 TRIP13 RAB2A RAB32 E2F4 LTBP2 UPF1 MORC3 PDCD11 GPRC5A PTCH1 LSM14A UBE2D4 TNPO1 PIK3R1 HGH1 MPZL1 SHANK2 CDKN2C TCOF1 DDX39A SOX13 CDON IGFBP5 BCL7A PRKDC HDAC2 GAS6 COL6A1 PLOD3 KCTD12 GRK2 PTDSS1 SF3A2 GSE1 CEBPB TAL1 SMARCD1 KARS1 MAD2L1 MAPK10 BRD3 ADGRL1 PAFAH1B1 ATXN1 PKMYT1 NCF1 NKTR RNPS1 RELA EPS8L1 SMARCA4 TGFB2 DAG1 AKT3 ZNF160 NCBP2 SSRP1 GSK3B CASP8 CBX3 C1D STRN3 SFRP1 CEBPG FXYD5 UBE2M NIPBL GNB1 BCAP31 BOP1 GTF3C1 SAC3D1 SLC25A10 CYP2A6 CCNF RIN1 RCC1 EIF3B EIF4G1 EIF3H FBXL18 TSPAN4 NDUFS6 XRCC5 GRK6 UBE2K NUP62 CXXC1 HNRNPDL PTBP1 CACTIN CDK6 RRS1 GTF3C2 DBN1 UBE2I UBA2 NR3C1 PKP4 IRF3 PTK2 OAT SGSM2 MCM10 COL6A2 ARF1 ARF4 MRPL3 SPEN PRPF8 FGFR1 DIP2C PLSCR1 SCARB1 TRIP6 PSD3 ERBB4 NSD2 ZNF263 TIMP3 DGKZ OS9 CBFB ADRM1 YY1 ASXL1 TROAP SSR1 COBLL1 CDC20 SMAD3 DNAJC4 COPS6 MAP3K7 TOMM40 AASDHPPT YWHAZ UBR5 OGG1 BIRC5 IMMT SYNCRIP GLO1 MYO9B BAD COPS5 CHD4 CDH2 AP3B1 FZR1 BCL6 KAT6A ARL4D SMARCC1 RAD50 PNN BAZ2B TIA1 RHOXF2 HOXB5 NCOA2 MTMR4 VEZF1 FGFR3 TUBB6 JMJD1C TMX1 EPHB4 RUNX1T1 TPD52L1 TNK2 ARID1A ESR1 TRIP10 GRB2 RANBP2 AURKA PLSCR4 CALD1 LUC7L3 ESR2 CAMK2G SRSF10 SRSF1 MRPL12 TMEM109 PAPOLA MAZ CCT3 NUP153 FUBP1 PPP2CA TUBG1 E2F1 SNTA1 MLF2 FLAD1 DMWD MYC YTHDF3 SFTPC TOMM34 VBP1 EFEMP2 IQGAP1 IL6ST AKT2 RHOA YWHAG PRPF40A MAPK1 PPP2R5D PTK7 NRP1 PML B4GALT2 ACRV1 CTNNA1 DDR1 PTEN FERMT2 MID1IP1 PSEN2 ATP2B1 GARRE1 TAOK2 BRCA1 TOP1 UBQLN1 ADAMTSL3 CREB1 BUB3 PSMA1 HMGA2 EML4 CSE1L SOCS5 BMPR1A HRAS DCBLD2 TCF3 DLG3 DDX1 UBE2H GSTM5 BAIAP2 REV3L IPO7 CCT5 PSMD13 SMARCC2 RNF11 RAC2 TRIM28 FRAT2 FKBP8 ERBB3 QKI VIM REL ITGA2 FMR1 RBX1 PLEKHA3 CRK CDK4 MTA1 STAT2 SRSF2 KLC1 PTP4A3 TAF9B NFIB RXRB AKAP8L ATF2 BRD1 ARHGEF1 RBPMS FGF18 PSMC6 MYCBP2 EFNB3 CREBBP IKBKG NCOR1 ATP5F1C IRF9 ZNF148 EGFR AGPAT2 PDGFRA MCRS1 CDC25A UBE2D2 JAG1 DAZAP2 CPSF1 IER2 SLC19A1 BAG6 PUM2 RBM39 XRCC6 ARK2N ELK1 NCOR2 MCL1 RAN HOMER3 RNF126 SMAD2 RANBP9 ESRRA EIF3A NTRK3 SKI TP53 KPNB1 RECQL5 HMOX2 BCL11A UCHL1 GNA11 SLK PPP1CA FTSJ1 UBE2G1 PRMT2IP SMG1 HNRNPR PDLIM7 LMNA NPC2 SIRT1 CAND1 LRRFIP1 PSME3 RBPJ ACTN1 DLGAP4 BRWD1 DHX15 TMED10 ICMT BRF1 NRIP1 PRRC2A STRN4 TLE1 BCL2L11 LAMC1 GRN PRPF3 VARS1 ZNF446 CUL1 XPO1 BCS1L GABARAP EIF3M FLRT2 HFE JAG2 NECTIN1 NRP2 SYT7 DVL3 ALDOB USP15 CLU MEN1 CTBP2 TNFAIP1 CCHCR1 GSK3A NIPSNAP2 APLP2 GLI3 TUBB3 SERPINH1 RUNX1 SMAD4 PAPPA2 CALM3 CASP2 KDELR3 HGS KDELR1 CSNK1E MYO1B NOVA1 ACACA APC BRD2 SQSTM1 KHSRP ISOC2 UBE2N

Column: pgen.1008792.s017.xlsx-Brain_network_connectivity-Unnamed_7
Genes (200): MCL1 ZNF148 VSNL1 ALDOB ELK1 GOLGA2 RHOXF2 AKT2 SMAD2 UBE2M FBLN1 DLX4 PAEP UBE2I RBPMS NCKIPSD CHD3 BCAN ZNF263 FLRT2 SRSF2 CYP2A6 TIMP3 SFRP1 CHRD TMED10 ADAMTSL3 OGG1 PAX8 ADCY1 SHANK2 SLC25A10 TIA1 NBEA SMARCC2 DIP2C TUBB4B SCYL2 CYBRD1 DAG1 DRD2 AGPAT2 VAMP2 EIF3H ARVCF DCBLD2 CDH2 FGFR3 TNPO1 MR1 PPP2CA GNB1 CBFB KMT2A NAV3 ENAH FZD1 ANGPTL2 COPS6 GNA11 EFEMP2 SQSTM1 DMWD CTNNB1 COL4A2 NRP2 NRXN1 SOX13 XRCC6 PNN CCN1 EGFR PLA2G6 FUT6 RELA HGS COL6A2 VEGFA SLC2A1 GRK2 ESR1 COL11A2 DVL3 GLP1R IER2 LAMC1 MAD2L1 DBN1 PTCH1 CCDC9 NECTIN1 APP PLSCR4 DMPK COL4A1 NCOA1 SKI SCARB1 FZD7 RUNX1T1 TACR1 MAP3K7 CDKN1B SMAD3 RUNX2 MTMR4 GLI3 NTRK3 ARHGAP1 LTBP2 ERBB4 RFNG FAM107A SOCS5 AKAP8L NFIB CSNK1E CDKN2C ID4 ARHGEF1 BOP1 SNTA1 VIM JUP EPHB4 ADAM10 RIN1 E2F4 AFF2 REL TAL1 GARRE1 AGPAT1 SOX2 CEP170 CELF2 CDK4 QKI NRXN2 HNRNPUL1 CA12 DTNB SCUBE3 TBCD IRF9 HNRNPDL BRWD1 SMAD4 CASP10 PLAG1 GAK MUC3A ERC1 RNF126 PAFAH1B1 PRP4K YTHDF3 AR SYT7 JUNB CAMK2B ATN1 UBE2D4 ARHGAP5 ZHX2 RNF11 FEZ1 TGFA COL6A1 JAG2 HGH1 BAIAP2 CDH11 RECQL5 STRN4 HRAS MINK1 APC KDELR3 PTCRA KCTD12 RANBP2 RCN3 CEBPB BAX BRF1 ACRV1 AGO2 DNAJC4 SMARCA2 GSK3A UBE2D2 ADGRL1 PICK1 GSK3B ATXN1 SMARCA4 EFNB2 PPP2R5E APPBP2

Column: pgen.1008792.s017.xlsx-Brain_network_connectivity-Unnamed_8
Genes (28): CHRD ADAMTSL3 COL11A2 IER2 RBPMS KCNJ4 TGFA SCUBE3 UBE2D4 RBPJ NAV3 SHANK2 SGSM2 PICK1 PLAG1 EFEMP2 ALDOB ACRV1 CYP2A6 CAMK2B PTCH1 NECTIN1 MUC3A CCDC9 FBLN1 ENAH FZD7 NTRK3

Column: pgen.1008792.s017.xlsx-Heart_network_connectivity-CNV_NDD_gene; pgen.1008792.s017.xlsx-Kidney_network_connectivity-CNV_NDD_gene
Genes (7): DLG1 NDE1 POLR3E KIF11 AATF PPP4C NCBP2

Column: pgen.1008792.s017.xlsx-Heart_network_connectivity-Connector_genes
Genes (209): PSMD14 EIF3H SNX1 PAICS PTBP1 SCARB2 DNAJA1 TNPO1 NOL11 P4HA1 ENSA VBP1 TFDP2 ATXN1 RBBP8 NUDC TOPBP1 ANXA1 TRIM27 HNRNPAB FKBP4 CCNA2 BUB3 CCT6A CANX TOP2A DUT CDK4 ACOT7 MAPRE1 WDR77 ACP1 RASA1 BTRC CUL4B SOCS5 BRCA1 PARP1 ATP2B4 AIMP2 PDCD4 PSMC2 EWSR1 ATP1B1 RB1 HSPA4 YY1 DKC1 ELOC TMEM97 YWHAZ CCT7 CCT3 TUBB2A SRSF10 STK24 SYNCRIP CDC27 HRAS UBE2M KIF2C EXOSC8 TMCC1 MAP3K7 TGIF1 MTF2 DTL PRPF4 CKAP5 CTPS1 UPF3A SET TCF3 UCK2 PSME3 NR3C1 RRM2 FBXW11 HNRNPA3 TK1 LAPTM4B MAD2L1 CCNB1 GMFB CASK KPNA2 GFPT1 EZR RRS1 MSH2 TRIP13 CDC20 SRSF3 UBE2D3 YWHAB TRA2B ILF2 RPL7L1 TOMM20 PSMC6 TRIM2 HSPA13 RNF138 KDM5B AGO2 PA2G4 PAFAH1B1 CSNK1G2 MCM5 MRPL3 SMC4 PPP4R1 SAP18 SLC16A1 HMGB2 NCK1 TARDBP CSE1L MRPL42 XRCC5 SMARCA4 EIF2S1 SRP19 FBL TTC3 ARPC1A CBX3 OTUB1 MSH6 H2AZ1 CCT5 EIF3B PPP1CC SNRPD1 SAP30 DIMT1 EEF1E1 ILF3 UBE2D2 MCM4 SFPQ DDX18 HACD2 RAE1 SMC3 TMPO CDK1 UBR5 AZIN1 SRSF2 EMP3 BOP1 RAC1 RNPS1 ATP6V0C RELA PSMA4 AURKA CALU KHDRBS1 MCM7 TYMS RANBP9 ALCAM SERBP1 RSL1D1 IL6ST DAZAP2 CREB1 PNN CENPA HNRNPH1 SSR1 MTERF3 PPIF PSMB3 GNB2 COPS2 COIL HDAC1 VARS1 OPA1 OAT DEK PTS GNA11 ADAM10 ATP6V0D1 MFAP1 SUPT16H DNAJB6 USP1 NUP98 UBE2N ZBTB43 SSRP1 ATIC SLC39A6 PRPF40A CD44 UBAP2L SUMO1 LEPROTL1 SKP1 TAF9 TMED10 JPT1 SKP2 CTNNA1

Column: pgen.1008792.s017.xlsx-Heart_network_connectivity-Unnamed_6
Genes (230): CREBBP MKI67 RNPS1 CDC25A EIF3H CDC27 E2F1 CALM1 ITGB3BP NCSTN LAMC1 SUMO1 CSNK2A1 COPS3 CDK1 LYN PTTG1IP CAV1 MOB4 WWP1 ICMT TMBIM6 STK35 CTNNA1 FZD7 MAP3K7 HMGN4 TUBB2A PRPF40A DDX23 STK24 DVL3 E2F4 RAN DVL2 TPM1 NPM1 RBX1 DNAJB6 BOP1 WDR5 HSPE1 OCIAD2 PRPF3 GSN TBK1 AIMP2 PRSS23 ATP2C1 ARHGDIB SLC16A1 HDAC1 FLNA RBPMS PPP1CA LAMP1 CERT1 TRIP6 ASB13 MRPL42 MCL1 UBC NARS1 RACGAP1 UBE2D4 PNN ABLIM1 MAP1LC3B SMAD2 PPP2CA HSPA8 GTF3C1 TARDBP SMARCA4 PLOD3 MTA1 DHX15 ARHGDIA SAP18 ANXA4 UBE2D2 PSMA1 YWHAZ MCM5 UBQLN1 TMEM97 BHLHE40 ARIH1 SMARCC1 CDK4 TCF3 SUFU KHDRBS1 ARF4 ATF1 GNA11 MTF2 NCKAP1 CHUK TMX1 KIF2C TIA1 SKP1 PSMD14 PIK3R1 USP7 QKI H2AX HRAS BUB3 PLOD2 RHOXF2 BIRC5 ABL1 NCOA3 EPS8 PSMB3 HSP90AA1 CD44 SF3B4 HNRNPAB APC TM4SF1 AURKA RAD23A TFDP1 NDRG1 ACTR1A OPA1 MAD2L1 SIRT1 SLC39A6 HGS RANBP2 CIB1 ENSA COL4A2 CDKN1A ATF2 CDH11 SNRPD1 JUP CCNB1 ATRX RRS1 APLP2 MAP3K1 CALCOCO2 HERPUD1 CAND1 TMED10 ATP5F1C PTBP1 PAM CSNK1E SERBP1 CCND1 FOXO1 XRCC5 NOTCH2 MAPRE1 DDR1 PDIA4 FILIP1L XRCC6 PSMC2 ATP5MC1 EWSR1 DAB2 VBP1 KPNA2 DAZAP2 MYLK TP53 GSK3B FBL TACC1 SPTBN1 HMGB1 SRSF3 MCM4 CDC26 KLC1 EGFR SRSF2 SUPT16H PAICS WNT5A CTDSP2 CSNK1D KARS1 ATXN1 VIM RELA SNRPG FYN PALLD SELENOT MKRN1 DPYSL2 PLSCR1 UBE2N APPBP2 ILF3 BRCA1 CCNA2 AHSA1 UBR5 CCT3 RANBP9 RANGAP1 NCOR1 RAB11FIP2 PA2G4 JPT1 POLE2 BNIP3L TPP1 RNF11 STOM YY1 SAP30 CANX UBE2I HDAC2 FNDC3B PSME3 RTN3 HIF1A TOP1

Column: pgen.1008792.s017.xlsx-Heart_network_connectivity-Unnamed_7
Genes (97): NOTCH1 UBE2I BOP1 FZD1 HIF1AN EPS8 SYNCRIP HIF1A JUP GSK3B PAFAH1B1 CIB1 UBE2D4 LAMC1 ABLIM1 COL4A2 CCND1 SAP30 CCND2 CDK4 JPT1 ILF3 HMGXB4 GRB2 SELENOT STK35 DVL3 RB1 RBBP8 GNA11 TRIP13 SRSF2 RAB11FIP2 RAD54B MYLK PTTG1IP DPYSL2 ANAPC11 JUN NCOR1 UBQLN1 OCIAD2 SUFU NOTCH2 CREBBP HGS ATXN1 BCL2L11 JAG1 VIM SRSF3 TPP1 QKI CSNK2A1 TNPO1 FZD7 CDK1 ERBB2 CALM1 INPP5D POLE2 SKP1 SPTBN1 CYLD FBL E2F1 TACC1 RHOXF2 BHLHE40 TMED10 UBE2N BRCA1 RELA CDH11 SERBP1 PPP2R5E CDKN1A SQSTM1 CDC27 CERT1 APPBP2 RTN4 RBPMS XRCC6 EGFR UBE2D2 GSN DHX15 APC NCSTN SKP2 AGPAT2 E2F4 MAD2L1 UBE2K CDC26 ZNF764

Column: pgen.1008792.s017.xlsx-Heart_network_connectivity-Unnamed_8
Genes (18): FZD1 SCYL2 E2F4 VIM RTN3 HIF1AN CSNK1E NOTCH2 RB1 STK35 SPTBN1 SUFU SMAD2 BHLHE40 SELENOT RNF11 RBPMS ABLIM1

Column: pgen.1008792.s017.xlsx-Kidney_network_connectivity-Connector_genes
Genes (213): SLC16A1 RASA1 MCM5 RANBP2 CALU SMC3 BUB3 MRPL3 NIFK EIF3B GMPS EIF3A DTL SEC62 CDC20 TAF9 EWSR1 TSR1 NUP85 SAP18 MCM10 EIF3H CBX3 CDK1 HRAS UBE2M DNAJA1 IDE HMGB2 PLK1 MSH2 TXNDC9 MCM4 MTERF3 RAD21 AKAP13 RFC5 CEP350 RACGAP1 CCNF ATP6V0B SLC39A6 MRPL42 HDAC1 LAPTM4B AP2S1 EZR SMARCA4 WDFY3 PRPF40A AMD1 TUBB4B CCNB1 VBP1 ATP6V0C TPD52L2 SFPQ BOP1 GTSE1 KIF2A SNX1 SRP19 SUMO1 ACP1 MAPRE1 AIMP1 UBE2D2 CAPRIN1 TUBB2A CUL4B SRSF1 PPP2R1A GNB1 PPP4R1 HSPA13 PNN ATXN1 RFC3 VARS1 NUP98 TRIP13 RCN2 COIL BARD1 ATP2B4 TPX2 TMPO UBR5 DAZAP2 NCBP1 ARHGAP5 FEN1 SEC24A DNAJC10 PSMD14 NSD2 LEPROTL1 YY1 RANBP9 ODC1 AURKA IL6ST PKP4 SSRP1 CTSC ADAM10 SRSF10 CSE1L CASK PSMA1 UBE2N PSME3 TNPO1 RRS1 RAE1 TOMM20 RAC1 WDR5 KHDRBS1 XRCC5 ATP6V0D1 MAD2L1 YWHAZ PAXIP1 SON CCNA2 RELA ATF2 HSPA4 GNL3 UBE2K ILF2 MTF2 TOP2A WDR77 CAND1 CTNNA1 JAG1 CCT3 NOLC1 SOCS5 CCT5 DEK DDX18 HNRNPA3 CCT2 CCT7 NCK1 SERINC3 TK1 GFPT1 PTEN PAICS SF3B1 PA2G4 RSL1D1 EZH2 PSMB3 SCP2 UBE2D3 NAB1 CIB1 PFDN2 ILF3 C1QBP CSNK2B AZIN1 SNRPA HSPA9 CENPA CANX MAP3K7 PAPOLA RNPS1 NOL11 CDC27 DDX1 TMED10 TUBG1 RUVBL2 CSNK2A1 TOPBP1 CTNND1 PPP1CA PARP1 DNAJB6 SNRPG TRIM27 PTPN11 SYNCRIP NUDC GNB2 RB1 REEP5 DKC1 PTBP1 UBN1 PRKDC HSP90AA1 PLSCR1 SRSF2 BAG6 MTDH TRA2B ATIC TCF3 RBX1 BTRC USP1 PPP2R5C BRCA1 TMX1 CCT6A

Column: pgen.1008792.s017.xlsx-Kidney_network_connectivity-Unnamed_6
Genes (295): CUL1 PTTG1IP AGRN AIMP2 SMARCC1 EIF3B ARIH1 RAC2 REL CDC25B ZNF263 MAP3K7 TPP1 SUMO1 TNS1 MYCBP ATP13A3 BRCA1 ASB13 DUT SAP18 RACGAP1 RRS1 NCK1 FZD7 SNRPG VBP1 EGFR SMAD4 COIL RAB11FIP2 WDR5 DHX15 PJA2 KPNA6 TUBB2A PAFAH1B1 SUMO2 E2F4 RUVBL2 YY1 DDX18 YTHDF3 PARP1 PLSCR3 SLC16A1 HRAS CTDSP2 MTF2 GABARAPL2 TMBIM6 CAPNS1 PLK1 PRPF3 PPP1CA BOP1 ARHGDIA POLR1B TPM4 UBE2K PPP2R5E KLHDC3 ABI1 ABL1 UBQLN1 RBPMS HGS CREBBP NADK FTH1 GPI NUCB1 ATP5MC1 HNRNPUL1 NOTCH2 SKP1 ATN1 UBAP2L STK24 ILF3 DVL2 MORC3 PRPF40A BRD2 E2F1 PRSS23 NUDC FEZ1 MAML1 SSR1 SAP30 COL4A2 H2AX KLC1 SUPT16H ATP5F1C DDR1 PPP2CA PLOD3 NFKBIA RAD23A XRCC5 PTP4A2 CDK4 YWHAZ MCM5 DVL3 HDAC1 IMMT NCOA3 APC MOB4 CDC27 SMAD3 SFN DIP2C ACTR3 XRCC6 QKI CDKN1A CD44 IGF1R UBE2D4 FN1 CPSF6 DHX9 UBE2H OPA1 NUP153 KHDRBS1 UBE2D2 ZNF148 SH3BGRL SRC NFATC2IP HNRNPU PLAUR SETDB1 RNF11 DLG3 TBK1 NCSTN MTA1 SEC24A KIF2A ADD3 RHOXF2 KARS1 FEN1 SMAD2 CSE1L NFATC3 BNIP3L RAN GNA11 SRSF10 DAZAP2 C1QBP CD164 LYN TIMP3 FNDC3B DBN1 SIRT1 TTC3 TM4SF1 CAVIN1 LAMP1 BRAP EIF4G1 TAB2 GNB1 JAG2 HDAC2 CSNK1D SRSF2 PBK CDKN2C NOTCH3 RANBP2 CANX COPS3 COPS5 VARS1 DDHD1 ATF2 PSME3 VIM OCIAD2 SNRNP40 EIF3A RNF126 NONO ACTR1A SERBP1 UBR5 RNPS1 RAD54B MAD2L1 TOMM40 CCNB1 NRIP1 CACYBP CDKN3 PLSCR1 REEP5 TUBG1 MBD4 CAV1 BAG6 RB1 SKP2 GSK3B RBPJ MAP1LC3B CTNND1 PPIG PSMA1 RERE MRPL42 PSME2 UBE2N SSBP2 TP53 CDC26 SFPQ CDC25A CERT1 LAMB2 TMX1 UBE2L3 FOXK1 PAM UBC SMC3 UBE2I USP19 AKAP8L SMARCA4 UBE2G2 TSR1 DNAJA1 SLC39A6 RER1 BHLHE40 MAPRE1 PFKP TFDP1 SRRM1 SVIL ADSL DMWD FZD1 EWSR1 TRIP13 AURKA PHB1 HSP90AA1 IRAK1 LAMA4 PRKCB WDFY3 IL6ST TMED10 YWHAG CCNA2 CAND1 PSMB3 NARS1 CTCF TCF7L2 MID1 TIA1 STAT3 APPBP2 CALU ATXN1 BUB3 TAGLN2 ACTN1 FLNA PTEN CALM1 ESR1 PUM2 PAPOLA PRDX1 TCF3 FYN ERBB3 HSPA8 GET4 UBE2D3 RANBP9 EFEMP2

Column: pgen.1008792.s017.xlsx-Kidney_network_connectivity-Unnamed_7
Genes (148): TGFA SMARCA4 ATXN1 BRAP FYN DAG1 AKAP8L RNF11 BUB3 ETF1 SKP1 INPP5D NADK CSNK1E CCND1 GSK3B JAG2 DVL3 ABL1 UBE2I BOP1 HIF1AN C1S RELA GLI3 FTH1 SETDB1 APPBP2 TIA1 AGRN E2F1 WDR5 FXYD5 PLOD3 LAMA4 SQSTM1 EFEMP2 HSPH1 UBE2K RBPMS RER1 GAS1 CEP126 RNF126 HRAS TRIP13 FLYWCH1 ILF3 NOXA1 JPT1 FZD1 DHX15 DIP2C FRAT2 PKNOX1 CAV1 TIMP3 ANAPC11 CDKN2C TMX1 HGS CDK4 JUP TNPO1 ZNF148 RBBP7 CCND3 UBE2D4 CIB1 DLG3 SMARCC2 SAP30 RRBP1 VBP1 TAB2 MTF2 PHLDA1 PRKCB FBLN1 ATN1 PAFAH1B1 ASB13 DMWD YTHDF3 MAP3K7 ZNF263 MCAM CDC26 GET4 REEP5 FN1 PPP2R5E BRCA1 NCSTN CANX NTRK2 COL4A2 CAVIN1 ARHGEF40 ITCH FZD7 FOXK1 APC EIF3A CDK1 REL RAC2 TM4SF1 SMAD3 DDHD1 E2F4 CYLD DUT SRC FLNA VIM GAPDH EPS8 RAD54B OCIAD2 CREBBP ZNF764 BRD2 NOTCH1 JAG1 BHLHE40 CTDSP2 CDKN1A RAN SPTBN1 MAD2L1 CALM1 LAMB2 CERT1 RHOXF2 XRCC6 SFN NPR1 DVL2 NUCB1 CD44 MID1 CUL1 EGFR CDC25A CYP2A6 ARHGDIA CSE1L

Column: pgen.1008792.s017.xlsx-Kidney_network_connectivity-Unnamed_8
Genes (38): CERT1 SEC24A CSNK1E ASB13 NTRK2 TIMP3 NPR1 DDHD1 SPTBN1 GNB1 TPP1 PRKCB UBE2D2 BHLHE40 EFEMP2 GLI3 BRAP FOXK1 GAS1 UBE2D4 CTDSP2 DMWD SETDB1 BTRC HIF1AN NOTCH1 LAMB2 PUM2 LAMA4 UBE2I TGFA HGS AKAP8L CYP2A6 TNPO1 FRAT2 RB1 FLYWCH1

Column: pgen.1008792.s015.xlsx-Human_GTEx_expression_data-Human_gene
Caption: available data were expressed in at least one larval and adult tissue (S4 Fig, **S7 Data**)  Tissue-specific expression of Drosophila homologs and human CNV and neurodevelopmental genes.This file lists expression values across multiple fly and human tissues for 79 Drosophila homologs and 150 human CNV and neurodevelopmental genes. Fly expression data (fragments per kilobase of transcript per million reads, or FPKM) were derived from the FlyAtlas Anatomical Microarray dataset, and human expression data (transcripts per million reads, or TPM) were derived from the Genotype-Tissue Expression (GTEx) dataset v.1.2.(XLSX)  Click here for additional data file
Genes (149): ABCC6 SH2B1 UQCRC2 CHD1L CEP20 TBL2 GDPD3 NRXN1 INO80E CPAP MYO19 CEP19 SGF29 ALDOA GJA5 TADA2A ABHD11 TFRC SENP5 MRM1 PIGZ ASPM DLG1 DDX52 RFC2 NFATC2IP PRRT2 CLDN4 SPNS1 SCN1A VPS37D EEF2K SHANK3 SUCLG2 MAZ PCYT1A CEP135 ELN HIRIP3 POLR3E CYFIP1 FKBP6 DHRS11 CORO1A TM4SF19 KCTD13 MLXIPL SMCO1 CLDN3 NCF1 YPEL3 ABCC1 DUSP14 EPHB1 CDR2 C16orf54 CLIP2 GTF2I NRROS GJA8 CD19 CHRNA7 BCL7B KIF22 MVP BCL9 BAZ1B FAN1 AATF ATP2A1 BMERB1 DOC2A FIMP1 TLCD3B LAT LAT2 CDIPT HNF1B BDH1 ACACA DYNLT2B DNAJC30 TMEM219 TUFM WDR53 QPRT GTF2IRD2 PRKAB2 TAOK2 SEZ6L2 PIGX KIF11 ATXN2L TBX1 MAPK3 EIF4H LGR5 PAK2 STX1A TBX6 NDE1 CADPS2 MARF1 RNF168 GTF2IRD1 MOSMO SLC51A NIPA1 PDZD9 CHD8 NIPA2 UBE3A MTMR10 TRIM50 NSUN5 SLC6A1 PIGW LIMK1 VWA3A SYNRG KLF13 METTL27 ZDHHC19 C17orf78 ASPHD1 ZNHIT3 FMO5 TUBGCP5 TUBGCP6 OTUD7A FBXO45 MCPH1 NCBP2 MYH11 CTNNB1 GGNBP2 SLC25A19 SPN PPP4C FZD9 BUD23 TRPM1 MELTF UBXN7 RABEP2 ACP6 TMEM270 LHX1 PTEN

Column: pgen.1008792.s013.xlsx-MGI_Phenotypes-Unnamed_1
Caption: knockout mouse models of individual CNV genes as well as for entire deletion regions (**S5 Data**)  Phenotypes of mouse knockdown models for homologs of CNV genes.This file lists lethality and neuronal and non-neuronal phenotypes, categorized using top-level Mammalian Phenotype Ontology terms, for knockdown models of 130 mouse homologs of CNV genes. The data were derived from the Mouse Genome Informatics (MGI) database.(XLSX)  Click here for additional data file
Genes (130): DUSP14 EIF4H DLG1 CEP20 PRRT2 CEP19 OTUD7A MELTF CD19 NSUN5 ATP2A1 HNF1B MLXIPL KIF22 DHRS11 GJA5 BAZ1B PAK2 TUFM PAGR1 PIGX TMEM219 TAOK2 TUBGCP5 RABEP2 TLCD3B MAPK3 ATXN2L ABCC6 MAZ ALDOA PDZD9 CORO1A POLR3E SPNS1 PIGW PRKAB2 FBXO45 C16orf54 ACP6 ABCC1 CLIP2 LAT WDR53 MARF1 DNAJC30 BMERB1 FAN1 LHX1 PPP4C TRPM1 NCBP2 KLF13 GDPD3 SENP5 CYFIP1 ABHD11 RNF168 TBL2 GTF2I SGF29 LIMK1 DYNLT2B NDE1 FKBP6 FMO5 SLC51A CDR2 YPEL3 CLDN3 C17orf78 BCL7B SEZ6L2 NFATC2IP ELN PCYT1A EEF2K BDH1 TADA2A PIGZ CHRNA7 CHD1L DOC2A VWA3A TRIM50 ZNHIT3 MRM1 TFRC ASPHD1 MYO19 TBX6 GTF2IRD1 NCF1 ZDHHC19 NIPA2 KCTD13 SMCO1 SYNRG QPRT TMEM270 AATF DDX52 MVP SH2B1 FZD9 BUD23 STX1A MYH11 MTMR10 CLDN4 NIPA1 LAT2 NRROS UQCRC2 RFC2 UBXN7 METTL27 GJA8 FIMP1 BCL9 SPN INO80E GGNBP2 MOSMO GTF2IRD2 ACACA HIRIP3 CDIPT TM4SF19 VPS37D

Column: pgen.1008792.s011.xlsx-Adult_wing_phenotypes_Male-Human_gene
Caption: wrinkled wing, discoloration, ectopic veins, missing veins, and bristle planar polarity phenotypes (Fig 1; **S3 Data**)  Qualitative and quantitative adult wing phenotypes for Drosophila homologs of human CNV and neurodevelopmental genes.This file shows the raw frequencies of severity categories for five qualitative wing phenotypes and average areas and vein lengths for all 136 female and male tested RNAi lines. The file also includes k-means clusters for the female RNAi lines.(XLSX)  Click here for additional data file
Genes (78): MOSMO ABHD11 ZNHIT3 TRPM1 PIGW PCYT1A SH2B1 SHANK3 CHD8 MARF1 BCL9 KIF11 TBX1 PIGZ DUSP14 PAGR1 TADA2A ABCC6 CLIP2 DNAJC30 SGF29 LHX1 TBX6 MCPH1 UQCRC2 EPHB1 FKBP6 TUBGCP6 TUFM CADPS2 FMO5 ASPM SLC25A19 ALDOA PAK2 TLCD3B SCN1A NDE1 DOC2A CDIPT PTEN FBXO45 UBE3A ATXN2L DHRS11 ACACA CORO1A YPEL3 PIGX SUCLG2 CHRNA7 CYFIP1 STX1A SPNS1 POLR3E AATF DLG1 BCL7B SLC6A1 TUBGCP5 MTMR10 NCBP2 LIMK1 LGR5 SLC51A DDX52 MAPK3 KCTD13 NRXN1 MELTF ZDHHC19 PPP4C CEP135 NIPA2 NSUN5 CTNNB1 CPAP BDH1
